Paper: PMC12626957
Source: Rummagene, which extracts columns of genes from supplementary tables. Genes are given as human symbols even where the study used another organism, and not in the table's order.

Column: Table1.docx-0-Gene_Symbol
Genes (37): BYSL, DIMT1, DNTTIP2, EMG1, FTSJ3, LTV1, MAK16, NOB1, NOC2L, NOL6, NOP14, NOP9, PPAN, PSMC1, PSMC2, PSMC3, PSMC4, PSMC5, PSMC6, PSMD11, PSMD12, PSMD13, PSMD14, PSMD3, PSMD7, PSME3, PWP2, RPS14, RPS17, RPS23, RRP1, RRP7A, RRP9, UTP18, WDR12, WDR46, XRCC5

Column: Table1.docx-1-Gene_Symbol
Genes (50): ACIN1, ATXN2L, CHERP, DCTN2, DCTN5, DDX42, DHX15, DHX8, EIF4A3, MATR3, NUP133, NUP153, NUP54, NUP58, OPTN, PIK3R4, PRPF31, PRPF38A, PRPF4, PSMB1, PSMB4, PSMC1, PSMC2, PSMC3, PSMC4, PSMC5, PSMC6, PSMD11, PSMD12, PSMD13, PSMD14, PSMD3, PSMD7, RBM25, SF3B4, SNRPA, SNRPA1, SNRPD1, SNRPE, SNRPF, SQSTM1, SRSF2, SRSF3, SRSF5, SRSF6, SRSF7, SRSF9, TUBB1, UBQLN1, WBP11

Column: Table1.docx-2-Protein_Name
Genes (45): ADRM1, CCDC74B, CCDC92, CCL20, CHERP, CRP, CX3CL1, DDX21, DESI1, ECPAS, EIF3F, ELOC, IFIH1, MCM7, MDK, NCOR1, NFKB1, PAAF1, PRPF4, PSMA8, PSMC1, PSMC2, PSMC3, PSMC4, PSMC5, PSMC6, PSMD11, PSMD12, PSMD13, PSMD5, PSMD7, PTN, RPL10A, RPS17, SAA2, SART3, SEM1, SERBP1, SMC4, SNRPA1, SRSF3, SYNCRIP, TNNI2, TNNI3, UBFD1
